Paper: PMC12177063
Source: Rummagene, which extracts columns of genes from supplementary tables. Genes are given as human symbols even where the study used another organism, and not in the table's order.

Column: 41467_2025_60471_MOESM3_ESM.xlsx-Development_TFs-Unnamed_1
Genes (522): ADNP, ADNP2, AFF3, AHR, AIRE, ALX1, ALX3, ALX4, AR, ARHGAP35, ARID5B, ARNT, ARNT2, ARX, ASCL1, ASCL2, ASH1L, ATF2, ATF4, ATF5, ATF6, ATOH1, ATOH7, BARHL1, BARHL2, BARX1, BARX2, BATF, BBX, BCL11B, BCL6, BHLHA15, BHLHE22, BHLHE23, BHLHE40, BHLHE41, BMP2, BNC2, CDX1, CDX2, CDX4, CEBPB, CEBPG, CIC, CREB1, CREB3L2, CRX, DACH2, DBX1, DDIT3, DEAF1, DLX1, DLX2, DLX3, DLX4, DLX5, DLX6, DMBX1, DMRT1, DMRT2, DMRT3, DMRTA1, DMRTA2, DPF1, DPF2, DRGX, E2F1, EGR1, EGR2, EGR3, ELF3, ELK1, ELK3, EMX1, EMX2, EN1, EN2, EOMES, EPAS1, ESR1, ESRRA, ETS2, ETV1, ETV2, ETV6, EVX1, EVX2, EZH1, EZH2, FEV, FOS, FOSL1, FOXA1, FOXA2, FOXB1, FOXC1, FOXC2, FOXD3, FOXE1, FOXE3, FOXF1, FOXF2, FOXG1, FOXH1, FOXI1, FOXJ1, FOXL1, FOXL2, FOXN1, FOXN3, FOXN4, FOXO1, FOXP1, FOXP2, FOXP3, FOXR1, FOXS1, GABPA, GATA1, GATA2, GATA3, GATA4, GATA5, GATA6, GBX1, GBX2, GCM1, GCM2, GLI1, GLI2, GLI3, GLIS2, GRHL2, GRHL3, GSC, GSX1, GSX2, GZF1, HAND1, HAND2, HES1, HES2, HES4, HES5, HES7, HESX1, HEY1, HEY2, HEYL, HHEX, HIF1A, HIF3A, HINFP, HLX, HMX3, HNF1A, HOXA1, HOXA11, HOXA13, HOXA2, HOXA3, HOXA4, HOXA5, HOXA6, HOXA7, HOXA9, HOXB1, HOXB13, HOXB2, HOXB3, HOXB4, HOXB5, HOXB6, HOXB8, HOXB9, HOXC10, HOXC11, HOXC13, HOXC4, HOXC5, HOXC6, HOXC8, HOXC9, HOXD1, HOXD10, HOXD11, HOXD12, HOXD13, HOXD3, HOXD4, HOXD8, HOXD9, HSF4, ID1, ID2, ID3, INSM1, INSM2, IRF6, IRX1, IRX2, IRX3, IRX4, IRX5, IRX6, ISL1, ISL2, JUN, JUNB, KLF15, KLF2, KLF4, KLF5, KLF7, LBX1, LEF1, LHX2, LHX3, LHX4, LHX5, LHX6, LHX8, LHX9, LMX1A, LMX1B, LYL1, MAF, MAFB, MAFF, MAFG, MAX, MEF2A, MEF2C, MEF2D, MEIS1, MEIS2, MEIS3, MEOX1, MEOX2, MESP2, MITF, MIXL1, MLLT3, MNX1, MSC, MSX1, MSX2, MTF1, MYC, MYCN, MYF5, MYF6, MYT1, MYT1L, NANOG, NEUROD1, NEUROD2, NEUROD4, NEUROD6, NEUROG1, NEUROG3, NFATC1, NFATC4, NFIA, NFIB, NFKB2, NHLH1, NHLH2, NKX2-1, NKX2-2, NKX2-3, NKX2-5, NKX2-6, NKX2-8, NKX3-1, NKX3-2, NKX6-1, NKX6-2, NOTO, NPAS1, NPAS2, NPAS4, NR0B1, NR2C2, NR2E1, NR2F1, NR2F2, NR2F6, NR3C1, NR4A1, NR4A2, NR4A3, NR5A1, NR5A2, NRL, NSD2, OLIG1, OLIG2, OLIG3, ONECUT1, ONECUT2, OSR1, OSR2, OTP, OTX1, OTX2, OVOL1, OVOL2, PATZ1, PAX1, PAX2, PAX3, PAX4, PAX5, PAX6, PAX8, PBX1, PBX2, PBX3, PBX4, PDX1, PGR, PHB2, PHOX2A, PHOX2B, PITX1, PITX2, PITX3, PKNOX1, PLAG1, PLAGL2, POU1F1, POU3F1, POU3F2, POU3F3, POU3F4, POU4F1, POU4F2, POU4F3, POU5F1, POU6F1, POU6F2, PPARA, PPARD, PPARG, PRDM1, PRDM12, PRDM13, PRDM14, PRDM6, PRDM8, PROP1, PROX1, PROX2, PRRX1, PTF1A, RARA, RARB, RARG, RAX, RBPJ, RELA, RERE, REST, RFX3, RFX4, RFX8, RORA, RORB, RORC, RUNX1, RUNX2, RUNX3, RXRG, SALL1, SALL2, SALL4, SATB2, SHOX, SHOX2, SIM1, SIM2, SIX1, SIX2, SIX3, SIX4, SIX5, SIX6, SKI, SKIL, SKOR2, SMAD1, SMAD2, SMAD3, SMAD4, SMAD5, SNAI1, SNAI2, SOX1, SOX10, SOX11, SOX12, SOX13, SOX14, SOX15, SOX17, SOX18, SOX2, SOX3, SOX4, SOX5, SOX6, SOX7, SOX8, SOX9, SP3, SP5, SP8, SP9, SPDEF, SPI1, SPIC, SREBF1, SRF, SRY, STAT1, STAT3, STAT5B, STAT6, TAL1, TAL2, TBR1, TBX1, TBX15, TBX18, TBX19, TBX2, TBX20, TBX3, TBX4, TBX5, TBX6, TBXT, TCF12, TCF15, TCF21, TCF25, TCF3, TCF4, TCF7L2, TEAD1, TEAD2, TEAD3, TEAD4, TFAP2A, TFAP2B, TFAP2C, TFAP2D, TFCP2L1, TFDP2, TFEB, THRA, THRB, TLX2, TLX3, TP53, TP63, TP73, TRPS1, TSC22D4, TSHZ1, TUB, TWIST1, UBP1, UNCX, VAX1, VAX2, VDR, VEZF1, VSX1, WT1, XBP1, YBX1, YBX3, YY1, ZBTB1, ZBTB14, ZBTB16, ZBTB17, ZBTB45, ZEB1, ZEB2, ZFHX2, ZFHX3, ZFP14, ZFP36L1, ZFP42, ZFPM1, ZFPM2, ZHX2, ZIC1, ZIC2, ZIC3, ZIC4, ZIC5, ZNF141, ZNF148, ZNF212, ZNF219, ZNF24, ZNF281, ZNF304, ZNF335, ZNF358, ZNF365, ZNF423, ZNF430, ZNF513, ZNF521, ZNF568, ZNF76, ZNF830

Column: 41467_2025_60471_MOESM3_ESM.xlsx-Signaling_MAPK_PI3K-Akt-Unnamed_1
Genes (545): AKT1, AKT2, AKT3, ANGPT1, ANGPT2, ANGPT4, ARAF, AREG, ARRB1, ARRB2, ATF2, ATF4, ATF6B, BAD, BCL2, BCL2L1, BCL2L11, BDNF, BRAF, BRCA1, C8orf44-SGK3, CACNA1A, CACNA1B, CACNA1C, CACNA1D, CACNA1E, CACNA1F, CACNA1G, CACNA1H, CACNA1I, CACNA1S, CACNA2D1, CACNA2D2, CACNA2D3, CACNA2D4, CACNB1, CACNB2, CACNB3, CACNB4, CACNG1, CACNG2, CACNG3, CACNG4, CACNG5, CACNG6, CACNG7, CACNG8, CASP3, CASP9, CCND1, CCND2, CCND3, CCNE1, CCNE2, CD14, CD19, CDC25B, CDC37, CDC42, CDK2, CDK4, CDK6, CDKN1A, CDKN1B, CHAD, CHRM1, CHRM2, CHUK, COL1A1, COL1A2, COL2A1, COL4A1, COL4A2, COL4A3, COL4A4, COL4A5, COL4A6, COL6A1, COL6A2, COL6A3, COL6A5, COL6A6, COL9A1, COL9A2, COL9A3, COMP, CREB1, CREB3, CREB3L1, CREB3L2, CREB3L3, CREB3L4, CREB5, CRK, CRKL, CRTC2, CSF1, CSF1R, CSF3, CSF3R, CSH1, CSH2, DAXX, DDIT3, DDIT4, DUSP1, DUSP10, DUSP16, DUSP2, DUSP3, DUSP4, DUSP5, DUSP6, DUSP7, DUSP8, DUSP9, ECSIT, EFNA1, EFNA2, EFNA3, EFNA4, EFNA5, EGF, EGFR, EIF4B, EIF4E, EIF4E1B, EIF4E2, EIF4EBP1, ELK1, ELK4, EPHA2, EPO, EPOR, ERBB2, ERBB3, ERBB4, EREG, F2R, FAS, FASLG, FGF1, FGF10, FGF16, FGF17, FGF18, FGF19, FGF2, FGF20, FGF21, FGF22, FGF23, FGF3, FGF4, FGF5, FGF6, FGF7, FGF8, FGF9, FGFR1, FGFR2, FGFR3, FGFR4, FLNA, FLNB, FLNC, FLT1, FLT3, FLT3LG, FLT4, FN1, FOS, FOXO3, G6PC1, G6PC2, G6PC3, GADD45A, GADD45B, GADD45G, GH1, GH2, GHR, GNA12, GNB1, GNB2, GNB3, GNB4, GNB5, GNG10, GNG11, GNG12, GNG13, GNG2, GNG3, GNG4, GNG5, GNG7, GNG8, GNGT1, GNGT2, GRB2, GSK3B, GYS1, GYS2, HGF, HRAS, HSP90AA1, HSP90AB1, HSP90B1, HSPA1A, HSPA1B, HSPA1L, HSPA2, HSPA6, HSPA8, HSPB1, IBSP, IFNA1, IFNA10, IFNA13, IFNA14, IFNA16, IFNA17, IFNA2, IFNA21, IFNA4, IFNA5, IFNA6, IFNA7, IFNA8, IFNAR1, IFNAR2, IFNB1, IGF1, IGF1R, IGF2, IKBKB, IKBKG, IL1A, IL1B, IL1R1, IL1RAP, IL2, IL2RA, IL2RB, IL2RG, IL3, IL3RA, IL4, IL4R, IL6, IL6R, IL7, IL7R, INS, INSR, IRAK1, IRAK4, IRS1, ITGA1, ITGA10, ITGA11, ITGA2, ITGA2B, ITGA3, ITGA4, ITGA5, ITGA6, ITGA7, ITGA8, ITGA9, ITGAV, ITGB1, ITGB3, ITGB4, ITGB5, ITGB6, ITGB7, ITGB8, JAK1, JAK2, JAK3, JMJD7-PLA2G4B, JUN, JUND, KDR, KIT, KITLG, KRAS, LAMA1, LAMA2, LAMA3, LAMA4, LAMA5, LAMB1, LAMB2, LAMB3, LAMB4, LAMC1, LAMC2, LAMC3, LAMTOR3, LPAR1, LPAR2, LPAR3, LPAR4, LPAR5, LPAR6, MAGI1, MAGI2, MAP2K1, MAP2K2, MAP2K3, MAP2K4, MAP2K5, MAP2K6, MAP2K7, MAP3K1, MAP3K11, MAP3K12, MAP3K13, MAP3K14, MAP3K2, MAP3K20, MAP3K3, MAP3K4, MAP3K5, MAP3K6, MAP3K7, MAP3K8, MAP4K1, MAP4K2, MAP4K3, MAP4K4, MAPK1, MAPK10, MAPK11, MAPK12, MAPK13, MAPK14, MAPK3, MAPK7, MAPK8, MAPK8IP1, MAPK8IP2, MAPK8IP3, MAPK9, MAPKAPK2, MAPKAPK3, MAPKAPK5, MAPT, MAX, MCL1, MDM2, MECOM, MEF2C, MET, MKNK1, MKNK2, MLST8, MRAS, MTCP1, MTOR, MYB, MYC, MYD88, NF1, NFATC1, NFATC3, NFKB1, NFKB2, NGF, NGFR, NLK, NOS3, NR4A1, NRAS, NTF3, NTF4, NTRK1, NTRK2, OSM, OSMR, PAK1, PAK2, PCK1, PCK2, PDGFA, PDGFB, PDGFC, PDGFD, PDGFRA, PDGFRB, PDPK1, PGF, PHLPP1, PHLPP2, PIK3AP1, PIK3CA, PIK3CB, PIK3CD, PIK3CG, PIK3R1, PIK3R2, PIK3R3, PIK3R5, PIK3R6, PKN1, PKN2, PKN3, PLA2G4A, PLA2G4B, PLA2G4C, PLA2G4D, PLA2G4E, PLA2G4F, PPM1A, PPM1B, PPP2CA, PPP2CB, PPP2R1A, PPP2R1B, PPP2R2A, PPP2R2B, PPP2R2C, PPP2R2D, PPP2R3A, PPP2R3B, PPP2R3C, PPP2R5A, PPP2R5B, PPP2R5C, PPP2R5D, PPP2R5E, PPP3CA, PPP3CB, PPP3CC, PPP3R1, PPP3R2, PPP5C, PRKAA1, PRKAA2, PRKACA, PRKACB, PRKACG, PRKCA, PRKCB, PRKCG, PRL, PRLR, PTEN, PTK2, PTPN5, PTPN7, PTPRR, RAC1, RAC2, RAC3, RAF1, RAP1A, RAP1B, RAPGEF2, RASA1, RASA2, RASGRF1, RASGRF2, RASGRP1, RASGRP2, RASGRP3, RASGRP4, RBL2, RELA, RELB, RELN, RHEB, RPS6, RPS6KA1, RPS6KA2, RPS6KA3, RPS6KA4, RPS6KA5, RPS6KA6, RPS6KB1, RPS6KB2, RPTOR, RRAS, RRAS2, RXRA, SGK1, SGK2, SGK3, SOS1, SOS2, SPP1, SRF, STK11, STK3, STK4, STMN1, SYK, TAB1, TAB2, TAOK1, TAOK2, TAOK3, TCL1A, TCL1B, TEK, TGFA, TGFB1, TGFB2, TGFB3, TGFBR1, TGFBR2, THBS1, THBS2, THBS3, THBS4, THEM4, TLR2, TLR4, TNC, TNF, TNFRSF1A, TNN, TNR, TNXB, TP53, TRADD, TRAF2, TRAF6, TSC1, TSC2, VEGFA, VEGFB, VEGFC, VEGFD, VTN, VWF, YWHAB, YWHAE, YWHAG, YWHAH, YWHAQ, YWHAZ

Column: 41467_2025_60471_MOESM3_ESM.xlsx-Translation-Unnamed_1
Genes (410): AATF, ABCE1, ABCF1, ABT1, ABTB1, AFG2A, AFG2B, AGO2, AGO3, AIRIM, BMS1, BOP1, BRF1, BRIX1, BUD23, BYSL, C1D, C1QBP, CDKN2A, CHD7, CINP, COPS5, CPEB1, CPEB2, CPEB3, CPEB4, CUL4A, CUL4B, DAPL1, DCAF13, DDX10, DDX17, DDX18, DDX21, DDX28, DDX31, DDX3X, DDX47, DDX49, DDX51, DDX52, DDX54, DDX56, DENR, DHX29, DHX30, DHX37, DIMT1, DIS3, DKC1, DNTTIP2, DROSHA, EBNA1BP2, EEF1A1, EEF1A2, EEF1B2, EEF1D, EEF1G, EEF2, EEF2K, EEFSEC, EFL1, EIF1, EIF1AD, EIF1AX, EIF1AY, EIF1B, EIF2A, EIF2AK1, EIF2B1, EIF2B2, EIF2B3, EIF2B4, EIF2B5, EIF2D, EIF2S1, EIF2S2, EIF2S3, EIF2S3B, EIF3A, EIF3B, EIF3C, EIF3CL, EIF3D, EIF3E, EIF3F, EIF3G, EIF3H, EIF3I, EIF3J, EIF3K, EIF3L, EIF3M, EIF4A1, EIF4A2, EIF4A3, EIF4B, EIF4E, EIF4E1B, EIF4E2, EIF4E3, EIF4EBP2, EIF4ENIF1, EIF4G1, EIF4G2, EIF4G3, EIF4H, EIF5, EIF5A, EIF5A2, EIF5AL1, EIF5B, EIF6, ELOA, ELOB, ELOC, ELOF1, EMG1, ERAL1, ERCC2, ERI1, ERI2, ERI3, ESF1, ETF1, EXOSC1, EXOSC10, EXOSC2, EXOSC3, EXOSC4, EXOSC5, EXOSC6, EXOSC7, EXOSC8, EXOSC9, FASTKD2, FBL, FBLL1, FCF1, FDXACB1, FRG1, FSAF1, FTSJ3, GAR1, GCN1, GEMIN4, GFM1, GFM2, GLUL, GNL2, GNL3L, GRWD1, GSPT1, GSPT2, GTF2H5, GTF3A, GTPBP1, GTPBP10, GTPBP2, GTPBP4, HABP4, HBS1L, HEATR1, HEATR3, IMP3, IMP4, ISG20, ISG20L2, KAT2B, KRI1, KRR1, LAS1L, LSG1, LSM6, LTO1, LTV1, LYAR, MAK16, MALSU1, MCTS1, MDN1, METTL15, METTL16, METTL17, METTL18, METTL25B, METTL5, MIURF, MPHOSPH10, MPHOSPH6, MPV17L2, MRM1, MRM2, MRM3, MRPL20, MRPL22, MRPL36, MRPL44, MRPL58, MRPS11, MRPS2, MRPS7, MRTO4, MTERF3, MTERF4, MTG2, MTIF2, MTIF3, MTREX, MTRF1, MTRF1L, MTRFR, MYBBP1A, NAF1, NAT10, NGDN, NGRN, NHP2, NIFK, NIP7, NLE1, NMD3, NOA1, NOB1, NOC2L, NOC4L, NOL10, NOL11, NOL6, NOL7, NOL8, NOL9, NOLC1, NOM1, NOP10, NOP14, NOP16, NOP2, NOP53, NOP56, NOP58, NOP9, NPM1, NPM3, NSA2, NSUN3, NSUN4, NSUN5, NUDT16, NUP88, NVL, PA2G4, PAK1IP1, PDCD11, PELP1, PES1, PIH1D1, PIH1D2, PIN4, PNO1, POP4, POP5, POP7, PPAN, PPAN-P2RY11, PRKDC, PWP1, PWP2, RAN, RBFA, RBIS, RBM34, RCL1, REXO4, RIOK1, RIOK2, RIOK3, RIOX2, RNASEL, RPF1, RPF2, RPL10, RPL10L, RPL11, RPL14, RPL23A, RPL24, RPL26, RPL26L1, RPL27, RPL35, RPL35A, RPL38, RPL5, RPL6, RPL7, RPL7A, RPL7L1, RPLP0, RPP25, RPP30, RPP38, RPP40, RPS11, RPS12, RPS13, RPS14, RPS15, RPS15A, RPS16, RPS17, RPS19, RPS19BP1, RPS21, RPS23, RPS24, RPS25, RPS27, RPS27L, RPS28, RPS3A, RPS4X, RPS5, RPS6, RPS7, RPS8, RPS9, RPSA, RPSA2, RPUSD1, RPUSD2, RPUSD4, RRN3, RRP1, RRP12, RRP15, RRP1B, RRP36, RRP7A, RRP8, RRP9, RRS1, RSL24D1, SART1, SBDS, SDAD1, SDE2, SERBP1, SHQ1, SIRT7, SLX9, SNU13, SRFBP1, SURF6, SUV39H1, TBL3, TCEA1, TCEA2, TCEAL4, TENT4B, TFB1M, TFB2M, TMA16, TRAF7, TRMT112, TRMT2B, TRMT61B, TSC1, TSFM, TSR1, TSR2, TSR3, TUFM, URB1, URB2, USP16, USP36, UTP11, UTP14A, UTP14C, UTP15, UTP18, UTP20, UTP23, UTP25, UTP3, UTP4, UTP6, VCX, WBP11, WDR12, WDR18, WDR3, WDR36, WDR43, WDR46, WDR55, WDR74, WDR75, XPO1, XRCC5, XRN2, YBEY, YTHDF2, ZCCHC4, ZNF593, ZNF622, ZNF658, ZNHIT3, ZNHIT6

Column: 41467_2025_60471_MOESM3_ESM.xlsx-tRNA_processing-Unnamed_1
Genes (135): AARS1, AARS2, ADAT1, ADAT2, AKT1, ALKBH1, ALKBH8, ANKRD16, BCDIN3D, CDK5RAP1, CDKAL1, CLP1, CTU1, CTU2, DALRD3, DDX1, DPH3, DTWD1, DTWD2, DUS1L, DUS2, DUS3L, DUS4L, DUS4L-BCAP29, ELAC1, ELAC2, ELP1, ELP2, ELP3, ELP4, ELP5, ELP6, FARS2, FTSJ1, GON7, GRSF1, GTPBP3, HSD17B10, KARS1, KTI12, LAGE3, LCMT2, LSM6, METTL1, METTL2A, METTL2B, METTL6, METTL8, MOCS3, MTFMT, MTO1, NAT10, NMNAT3, NSUN2, NSUN3, NSUN6, OSGEP, OSGEPL1, PNPT1, POP1, POP4, POP5, POP7, PRORP, PTCD1, PUS1, PUS10, PUS3, PUS7, PUSL1, QNG1, QTRT1, QTRT2, RPP14, RPP21, RPP25, RPP25L, RPP30, RPP38, RPP40, RPUSD4, RTCB, RTRAF, SARS1, SEPSECS, SSB, TARBP1, THADA, THG1L, THUMPD1, THUMPD2, THUMPD3, TP53RK, TPRKB, TRDMT1, TRIT1, TRMO, TRMT1, TRMT10A, TRMT10B, TRMT10C, TRMT11, TRMT112, TRMT13, TRMT1L, TRMT2A, TRMT2B, TRMT44, TRMT5, TRMT6, TRMT61A, TRMT61B, TRMT9B, TRMU, TRNT1, TRPT1, TRUB1, TRUB2, TSEN15, TSEN2, TSEN34, TSEN54, TSLIG1, TSLIG2, TSLIG3A, TSLIG3B, TYW1, TYW1B, TYW2, TYW3, TYW5, URM1, WDR4, WDR6, YRDC

Column: 41467_2025_60471_MOESM3_ESM.xlsx-Histones-Unnamed_1
Genes (91): H1-0, H1-1, H1-10, H1-2, H1-3, H1-4, H1-5, H1-6, H1-7, H1-8, H2AB1, H2AB2, H2AB3, H2AC1, H2AC11, H2AC12, H2AC13, H2AC14, H2AC15, H2AC16, H2AC17, H2AC18, H2AC19, H2AC20, H2AC21, H2AC25, H2AC4, H2AC6, H2AC7, H2AC8, H2AJ, H2AL3, H2AP, H2AX, H2AZ1, H2AZ2, H2BC1, H2BC10, H2BC11, H2BC12, H2BC12L, H2BC13, H2BC14, H2BC15, H2BC17, H2BC18, H2BC21, H2BC26, H2BC3, H2BC4, H2BC5, H2BC6, H2BC7, H2BC8, H2BC9, H2BK1, H2BW1, H2BW2, H3-3A, H3-3B, H3-4, H3-5, H3C1, H3C10, H3C11, H3C12, H3C13, H3C14, H3C15, H3C2, H3C3, H3C4, H3C6, H3C7, H3C8, H3Y1, H3Y2, H4C1, H4C11, H4C12, H4C13, H4C14, H4C15, H4C2, H4C3, H4C4, H4C5, H4C6, H4C7, H4C8, H4C9

Column: 41467_2025_60471_MOESM3_ESM.xlsx-Top_up_with_FC_2_GO_0006334-Unnamed_1
Genes (115): ANP32B, ASF1A, ASF1B, ATRX, BAZ1A, BRD2, CABIN1, CHAF1A, CHAF1B, CHRAC1, DAXX, DNAJC9, GRWD1, H1-0, H1-1, H1-10, H1-2, H1-3, H1-4, H1-5, H1-6, H1-8, H2AB1, H2AB2, H2AB3, H2AX, H2BC1, H2BC10, H2BC11, H2BC13, H2BC14, H2BC15, H2BC17, H2BC21, H2BC3, H2BC4, H2BC6, H2BC7, H2BC8, H2BC9, H3-3A, H3-3B, H3-4, H3C1, H3C10, H3C11, H3C12, H3C13, H3C14, H3C15, H3C2, H3C3, H3C4, H3C6, H3C7, H3C8, H4C1, H4C11, H4C12, H4C13, H4C14, H4C15, H4C16, H4C2, H4C3, H4C4, H4C5, H4C6, H4C7, H4C8, H4C9, HAT1, HIRA, HMGB2, HP1BP3, KAT6A, KAT6B, MACROH2A1, MACROH2A2, MCM2, NAA60, NAP1L1, NAP1L2, NAP1L3, NAP1L4, NAP1L5, NASP, NPM1, PADI4, POLE3, RBBP4, RSF1, SART3, SET, SETSIP, SHPRH, SMARCA5, SMYD3, SOX9, SPTY2D1, SSRP1, SUPT16H, TSPY1, TSPY10, TSPY2, TSPY3, TSPY4, TSPY8, TSPY9, TSPYL1, TSPYL2, TSPYL4, TSPYL5, TSPYL6, UBN1

Column: 41467_2025_60471_MOESM7_ESM.xlsx-Fig_S5-FIG_S5A; 41467_2025_60471_MOESM7_ESM.xlsx-Fig_S5-Representative_images_of_C40_cells_stained_for_DNA_blue_EdU_green_and_histone_H3_and_H4_mRNAs_red
Genes (10): H2AC1, H2AC19, H2AC4, H2AC8, H2BC10, H2BC8, H3C11, H3C12, H3C8, H4C2
